Paper: PMC10659692
Source: Rummagene, which extracts columns of genes from supplementary tables. Genes are given as human symbols even where the study used another organism, and not in the table's order.

Column: medi-102-e36019.nxml--MMC; medi-102-e36019.nxml--DMNC; medi-102-e36019.nxml--MNC; medi-102-e36019.nxml--Degree; medi-102-e36019.nxml--EcCentricity
Caption: It was analyzed by different topological calculation methods in CytoHubba, CXCR4, VEGFA, CXCL**2**  Hub genes were obtained by 6 topology calculation methodsCXCR4VEGFACXCL2IL1AIL1BMMP9IL6
Genes (7): CXCL2 CXCR4 IL1A IL1B IL6 MMP9 VEGFA

Column: medi-102-e36019.nxml--EPC
Caption: It was analyzed by different topological calculation methods in CytoHubba, CXCR4, VEGFA, CXCL**2**  Hub genes were obtained by 6 topology calculation methodsCXCR4VEGFACXCL2IL1AIL1BMMP9IL6
Genes (6): CXCL2 CXCR4 IL1B IL6 MMP9 VEGFA
